Gene lists read by software from the paper's tables and supplementary files (Rummagene). Names were converted to human gene symbols, whatever the organism studied; row order is not kept.

Genes (57): ALOX15 AR CCL19 CCL2 CCL22 CCL3 CCL4 CCL5 CCND1 CCR5 CD74 CSF1R CX3CL1 CXCL1 CXCL10 CXCL12 CXCL3 CXCL8 CXCR4 DOCK10 FHL2 GJA1 HCK HGF HIF1A HMOX1 IL33 IRF6 ITGAL ITGAM LGALS3 MAPT MDK MYLK NCKAP1L NLRC4 P2RY6 PIK3CG PLAU PTGDS PTGS2 PTK2B PTN RAC2 RARRES2 S100A10 S100A8 SDC1 SEMA4A SEMA4D SERPINE1 STAB1 TLR2 TNC TYROBP VEGFA WNT5A
Column: JCP-237-3001-s003.docx-0-Unnamed_0
Caption: fold change and predicted effect on the function is listed in Supporting Information: Tables **1**  Supporting information  Click here for additional data file

Genes (91): ADORA1 ANGPT1 ANXA2 APOE ATF3 ATM C6 CCL11 CCL2 CCL21 CCL22 CCL3 CCL4 CCL5 CCR2 CD14 CD1D CD200 CD4 CD40LG CD84 CDK5R1 CEBPA CHI3L1 CLEC4E CNR2 CR1 CSF1R CSF3 CX3CL1 CX3CR1 CXCL10 CXCL5 CXCL8 GJA1 HCK HLA-A HMOX1 HPSE ICAM1 IL10 IL1B IL33 IL4R IRF6 ITGB2 JUND LBP LEP LGALS3 LTBP1 MAOB MAPT MFSD2A MMP9 MSR1 MYD88 NFIL3 NR4A1 NRG1 P2RX7 PLA2G2A PLAT PLCG2 PPARG PRF1 PROS1 PTGER3 PTGS1 PTGS2 PTPN6 RARRES2 RORA S100A9 SBNO2 SERPINF1 SLC11A1 SOCS1 STAT1 STAT4 SYK TGM2 THBS1 TIMD4 TLR2 TLR6 TMEM106A TRPM2 TYROBP UNC13D WNT5A
Column: JCP-237-3001-s003.docx-1-Unnamed_0
Caption: fold change and predicted effect on the function is listed in Supporting Information: Tables **1**  Supporting information  Click here for additional data file

Paper: PMC9544647
